Paper: PMC12246104
Source: Rummagene, which extracts columns of genes from supplementary tables. Genes are given as human symbols even where the study used another organism, and not in the table's order.

Column: 41598_2025_10196_MOESM1_ESM.pdf-1-Gene_name
Genes (12): CCL5, CTSB, EGFR, HCK, JAK2, MAPK8, MMP9, PPARG, RAC2, STAT1, SYK, TYMS
